Paper: PMC4210245
Source: Rummagene, which extracts columns of genes from supplementary tables. Genes are given as human symbols even where the study used another organism, and not in the table's order.

Column: pone.0111187.s003.xls-Sheet1-Unnamed_4
Caption: we created an inventory of high-confidence mammalian mitochondrial proteins that includes 1124 mitochondrial proteins (**Table S2**)  List of high-confidence mammalian mitochondrial proteins.(XLS)  Click here for additional data file
Genes (1030): ECH1, SLC25A43, NLN, UQCRC2, ADCK2, MRPL44, NDUFA12, PARL, VDAC2, MYCBP, PDK3, GCDH, ENDOG, HAGH, GSTO1, SLC12A1, SLC12A4, CA5A, MRPL54, POLG2, MRPL1, TOMM40, ATPAF2, AURKAIP1, ACSM3, NDUFAF3, OTC, ATP5MC3, QRSL1, MRPS28, GPI, CYP11B2, MT-ND4, NDUFB1, ATP5MC2, BDH2, MSRB2, TIMM13, NFU1, NDUFAF1, CCT6B, GLRX3, DECR1, ACLY, MRPS15, GTPBP10, BCKDHA, ALDH18A1, TOP1MT, TFB1M, PITRM1, TIMM10, MRPL3, BCL2, HSD17B4, MT-ND3, PHB1, MRPS27, RPL3, OPA1, PRELID3A, ACAT1, HSPA9, NNT, ACACA, ATP5MC1, MTRF1, GSTK1, IFT27, NARS2, COX4I2, MAPK9, COX8A, SLC25A31, SCO1, RIDA, GMPS, CKMT1B, ACADSB, COX6A2, NDUFB6, SLC25A45, UCP2, FLOT1, PINK1, SARDH, ACOT2, C15orf61, MT-ND5, UCP3, COX7A2, PDK2, CYP24A1, HINT2, MMAA, ALAS2, MRPS17, ACSL4, BNIP3, NDUFV2, MRPL35, MPV17L2, NT5M, ATP5F1A, MRPS31, MRPL37, CYB5R3, TP53I3, MTCH1, SLC25A1, HADHA, PPA2, OXR1, AK3, DAP3, YBEY, NTHL1, ACADS, GPD2, PPIA, MRPS25, LYRM4, CASP8, SFXN1, CCT2, MAP3K5, FPGS, FH, CPT1B, TOMM70, MRPL46, ATP5ME, YWHAZ, YME1L1, MRPS5, CCDC90B, HK1, TOMM20L, MRPL22, CCT6A, SLC25A11, NDUFV3, ACP6, ACADM, NDUFA5, COA6, MRPL13, TAMM41, SFXN2, ZCCHC4, FAHD2B, SDR39U1, ISCU, HSPB9, HCCS, CLPX, NDUFV1, MTG2, SOD1, PARS2, NDUFA9, RPL11, OXCT1, COX7B, PPIF, RAF1, POLN, APOOL, ERAL1, MPO, TARS1, MRPL45, TUT7, AASDH, COX5A, MRPS7, PECR, GFM2, ABAT, DARS1, SIRT3, ESR2, MRPS2, BCL2L10, PDHA1, AUH, FARSA, SLC25A18, ATAD3A, GPX4, CHCHD10, SLC7A13, GSTZ1, SLC25A2, IARS2, GLYAT, NDUFA7, PDF, CKMT1A, OXA1L, RPL23, SLC25A27, MPC2, VAMP1, MRS2, TIMMDC1, NDUFB11, ATG5, CYCS, GATM, ALDH6A1, SLC5A3, WASF1, PLA2G2A, NDUFB9, GTPBP3, SDHAF2, IDH3G, DLD, BAD, SMCP, SLC13A2, AASS, D2HGDH, PTRH1, ECI1, DMAC2, MTRFR, GNAS, WARS1, SLC25A47, AMT, ESR1, MT-ND2, MRPS21, CCT4, MMAB, SHC1, SLC25A17, MTERF1, ACOT8, PYCR1, MRPL16, TMEM14C, COQ10B, DNAJC19, SCP2, VARS2, KMO, IDH3A, ATP5F1B, ADCK1, MT-CO2, SLC25A10, MRPL11, HIBADH, PDHB, PPA1, DDAH1, NDUFB2, SRR, HK2, HSPE1, MT-CO3, MRPL41, DGUOK, HIGD1A, ATPAF1, ATP5F1C, NDUFA13, UBR5, BCKDK, TMEM14B, PANK1, TMEM70, ECSIT, ABCF2, AIFM2, COQ3, MRPS33, C1QBP, SLC25A16, DLST, FASTKD3, MRPS6, PRELID3B, PXMP2, TXNRD3, ISOC2, COX7A2L, IDH3B, AIFM1, RPS14, GATD3, CYBRD1, GLYATL1, COX6C, MRPL2, NME4, GK3, PC, ME3, SDHD, CLYBL, TIMM23B, SLC25A3, TIMM17A, CFAP65, NIT2, ACSM1, ME1, MTHFD1L, FOXRED1, DRG2, PDZK1, MCCC1, MRM3, NDUFS4, MRPL43, CHCHD2, MRPL28, ALDH1L2, TK2, TMEM141, SLC12A7, HIBCH, RAB35, MRPL58, TFB2M, TK1, TGDS, OXNAD1, MTHFS, OGG1, NDUFS5, ATP5IF1, MTO1, NDUFA3, OAS1, UCP1, ALDH4A1, MRPL30, MTARC2, PTRH2, ACSL5, GJA9, PSTK, MTFMT, FAHD2A, YARS2, GPT, RSAD1, RPUSD2, NUBPL, SLC25A19, CCT7, PLA2G1B, SURF1, MALSU1, TAT, MRPL9, CMPK1, MT-ND6, MRPL20, MRPL19, STARD7, ACSF2, PANK2, CLIC4, ACSL6, RMND1, MTRF1L, RPS13, ATP5PD, SLC7A3, ABCA5, CHDH, RARS2, LONP2, MRPL36, IDH1, TSPOAP1, PMAIP1, SLC25A33, LIPT1, BCKDHB, IDE, TNNT3, COQ8A, SDHA, MRPS10, REXO2, PDK4, ACO2, GCH1, MRPL17, MPV17, VWA8, SIRT5, SLC25A21, SH3GLB1, NDUFAF2, IVD, HP, HPDL, RPL8, MTERF2, AFG3L2, MPST, SOD2, ATP5MG, ROMO1, MTCP1, STOML2, TDRD5, CYP11B1, PDHX, MECR, IMMT, RHOT2, FAAH2, SLC25A6, TIMM8A, HPR, MRPS35, DMPK, ETFA, SLC25A26, GCAT, BRCA1, MRPL21, ABCB6, GLS, TSFM, PDSS1, MUL1, GOT2, UQCR10, MRPL32, CKMT2, TMEM147, TUFM, DUT, PTGES2, AGMAT, HSPB7, PPP1R27, KCTD14, OSGEPL1, DIMT1, SLC25A24, ACSM5, GLRX5, MSRB3, RPUSD3, AGXT, SDS, SH3BP5, TRIT1, MRPL24, SLC25A14, SLC7A10, SUPV3L1, SLC25A46, SLC25A29, HSPB6, MGST1, ATAD1, PDP1, BCAT1, STAR, DLAT, ACAD9, HIGD2A, MRPL42, MRPL40, UQCRFS1, NUBP2, NARS1, PPP1CC, NDUFA1, TIMM9, UNG, ACAA1, PRDX2, WARS2, PCBD2, SDHB, DHRS4, ECHS1, COQ6, MAOB, CYB5B, AKAP1, HMGCS1, ACSS3, LIPT2, DDR1, MRPL39, LONP1, CRLS1, RHOT1, CPT1A, SMDT1, ALDH1B1, UQCRB, AKAP10, SFXN5, ATP7B, ETFB, TLDC2, SAMM50, TIMCC, DHTKD1, VDAC3, OGDHL, MRPS9, MRPL18, AK1, LYRM1, PTGR3, CRY1, CASQ1, CPOX, PPOX, SDHC, TIMM22, COQ8B, SQOR, TOMM7, MCCC2, SLC25A32, NPHS2, HSD3B1, GFER, COX17, GLS2, PCK2, ARFGEF2, ACAA2, SDHAF4, COX8C, SARS2, COX4I1, MTX2, TOMM34, NDUFA11, COX7B2, MRPL50, VDAC1, CHKB, MIMS1, FAHD1, ASAH2B, RPUSD4, ACOT7, MRM1, TFAM, MTERF3, CCS, GLYATL2, SLC25A41, ABCB7, RPL12, MRPS14, MTERF4, ABCD1, MFN2, GMPPA, COX5B, TMEM91, MRPS18A, NRDC, BAX, MRPL12, STOML3, STOM, C1QTNF3, MRPL51, BID, MRPS22, HMGCL, SDSL, CYB5R2, SDHAF3, ADCK5, TIMM17B, BCL2L2-PABPN1, FAM162A, ATP5PF, NDUFB5, TRMU, MRPS23, BOLA3, MT-ATP6, ALDH5A1, MLYCD, HSPB8, PRDX5, HSD17B8, PTPMT1, SUCLA2, MRPL27, PRDX3, SLC37A4, MMUT, UQCRC1, SCO2, SLC25A15, CBR4, HEMK1, DHRS2, SLC25A25, FIS1, OXSM, ATP1A1, BCS1L, LIAS, NDUFS2, DISC1, ATP5F1D, KYAT3, CHCHD3, MTHFD1, NDUFAF5, SLC25A22, HSPA1B, ATP5MF, MRPS30, OAT, LAP3, PGS1, COX7C, MCUR1, GLDC, RPS16, STARD5, NIPSNAP2, COX15, SGTA, CAD, GLUD2, SLC25A12, UXS1, PEMT, NDUFA6, ALDH1L1, ALDH3A2, NDUFC2, MDH1, PARK7, CPS1, ATP5PB, AK4, TRAP1, PDSS2, ETHE1, MRPL57, ACAD8, HADHB, ACOT9, NCOA7, NDUFA10, CNNM4, RTN4IP1, ZNF607, SFXN4, PSAP, SLIRP, DHODH, SLC25A35, CCT5, PRODH, MRPL55, PNPT1, MIPEP, ACOT11, IDH2, MCAT, RNF130, CMC4, NDUFB3, BCL2L2, MTRES1, NUDT1, SLC9A6, ACADVL, HSPB1, NUDT9, CARS2, HDHD5, COQ10A, MRPS24, ALKBH7, CAT, MRPL33, PDK1, ACOT13, HSCB, MRPL15, BCL2L13, NDUFA8, FECH, ASXL2, CRAT, ALAS1, MTFP1, COX6A1, LETM1, MTX3, TXN2, RPS23, ATAD3B, SPG7, FARS2, LRPPRC, HLCS, SLC25A23, LYRM2, NDUFS1, COQ5, TST, HMGCS2, DNM1L, COQ4, BCAT2, EARS2, PDPR, NDUFA2, TACO1, MARS2, PUS1, EEFSEC, DDX28, MFN1, SYNJ2BP, GMPPB, DNAJA3, MRPL10, EIF5B, SEC11C, ETFDH, PHYKPL, TPH2, BNIP3L, GATB, ECHDC2, DAGLB, PRELID1, MCL1, SLC7A14, DIABLO, SLC7A4, ABCE1, SLC25A53, CYP27B1, MRPL23, PRDX1, SLC25A30, MRPS11, ARG2, NUDT8, YWHAE, ACSM2B, DNAJA2, TOMM40L, COQ9, MRPS18B, ALDH2, CRACR2A, BDH1, NDUFB10, MOCS1, HSPA1A, MT-ND4L, CYC1, EPRS1, PDP2, MAOA, FASTK, SUCLG1, TYMP, SHMT2, PCCB, THNSL1, ABCB8, CYP27A1, COX10, RMDN1, FIBP, UQCRH, MTHFD2, ABHD11, CLPP, DMGDH, ACSF3, IMMP2L, HSD3B2, AK2, ACSL1, CHCHD4, CDK5RAP1, LACTB2, ASAH2, HTRA2, NDUFAB1, CISD1, ASMTL, TMLHE, TIMM10B, HAX1, GPAM, ALDH9A1, TRNT1, CDS2, MT-ND1, SLC25A34, HOGA1, COXFA4, MPC1, FASN, MRPL4, LETMD1, PRDX6, CYP11A1, ATP5PO, IBA57, MT-CO1, SLC7A1, ATP6V1E1, GSTA3, AFG1L, GPT2, MRPL14, SLC25A39, DMAC2L, EMC8, MRPS34, SLC30A6, GCK, GRN, TOMM22, AARS1, SHMT1, TIMM23, CCT3, GLRX2, MUTYH, SLC25A38, NDUFB4, FTMT, CPT2, FXN, OGDH, THEM5, ACACB, PPTC7, PIN4, TIMM8B, SLC25A42, SLC25A40, SLC25A4, MRPS26, CHCHD5, PDHA2, APOO, DARS2, SUOX, TIMM21, POLG, KARS1, ME2, F11R, ABCB10, NFS1, SLC7A5, PNKD, SLC7A2, KYAT1, UQCRQ, COX6B1, TARS2, ABCD3, GK2, SFXN3, UQCR11, MTRR, SLC35C1, MTIF3, FDXR, GOT1, MTX1, SLC25A37, SLC25A20, SLC25A28, NDUFS3, GUF1, TCP1, RABL6, MRPS12, RPUSD1, GRPEL1, HSPD1, TXNRD2, DBT, MDH2, HSD17B10, RNASEL, SUCLG2, NDUFS8, ACSBG2, COX7A1, KIF1B, TIMM44, SLC25A44, ATP5F1E, PCCA, GHITM, MRRF, AMACR, CA5B, ACADL, NDUFB7, MCRIP2, DHRS4L2, HAO2, NT5C, GART, SPTLC3, PMPCB, NDUFC1, IARS1, LRRC24, MCEE, TP53, MTG1, RAB17, EFR3A, GK, SLC25A13, PRELID2, TOMM20, AIFM3, POLQ, IMMP1L, CDKAL1, NDUFAF7, TIMM50, MRPL49, OAS2, LARS2, GCSH, POLRMT, HARS2, ACSBG1, GRSF1, BCL2L1, DUS1L, FASTKD4, CTSB, HCLS1, DHRS1, ISCA1, SLC25A5, COX11, ATIC, MTCH2, MSRA, CPTP, COX6B2, L2HGDH, AARS2, MRPL48, RAB32, MT-CYB, SLC25A51, GSR, COQ2, NDUFB8, MTIF2, PTCD2, GLUD1, NIPSNAP1, POLDIP2, NDUFS7, MPG, DNAJC30, SLC25A36, CS, COA3, COQ7, ISCA2, NAGS, GFM1, MT-ATP8, FDX2, ALDH1A3, TSPO, LYRM7, SLC30A9, UQCC1, KGD4, ACSL3, ACSM2A, STARD3, ADSL, FDX1, ATP5MK, ATP5MJ, NDUFS6, MRPS18C, OXCT2, ACBD3, ECHDC3, LDHD, INPP5B, MRPS16, BPHL, MRPL34, PTCD3, PLD6, AGXT2, GRPEL2, SSBP1, MRPL47, PMPCA, TUSC2, COX18, HADH, IFIT3
